Paper: PMC9581596
Gene lists read by software from the paper's tables and supplementary files (Rummagene). Names were converted to human gene symbols, whatever the organism studied; row order is not kept.

Column: JO2022-3818216.nxml--Gene
Caption: were downregulated. The top five upregulated genes included CHAC1, RRM2, AURKA, MAPK14, and ALOX12B (**Table 2**)  Differential expressions of ferroptosis-associated genesMUC1PLIN4HBA1GPT2PANX1G6PDSRXN1STAT3SLC7A5BIDHMOX1SLC7A11SLC2A1MIR17ALOX12BMAPK14AURKARRM2CHAC1
Genes (18): STAT3 SRXN1 HMOX1 MAPK14 ALOX12B CHAC1 AURKA PANX1 SLC2A1 BID SLC7A5 SLC7A11 GPT2 HBA1 MUC1 PLIN4 RRM2 G6PD
